Source: Rummagene, which extracts columns of genes from supplementary tables. Genes are given as human symbols even where the study used another organism, and not in the table's order.

Genes (31): AKT1 TIE1 HASPIN MAPK14 GSK3B PDK1 CDC25B ABL1 EGFR MAPK8 PAK1 CDK4 EIF2AK4 CDC25A PIM3 PIM1 PRKCA CAMK2B KDR CDK6 ROCK1 CDC25C LRRK2 MAPK3 WEE1 SIK1 DYRK1B FLT3 PLK1 PIM2 PDGFRB
Column: pntd.0010483.s003.xlsx-Sheet1-Human_kinase
Caption: numbers of all other proteins or genes analysed in this work are listed in **S3 Table**  Accession numbers of genes and proteins analysed in this study.(XLSX)  Click here for additional data file

Paper: PMC9560627
